Paper: PMC12357907 (part 1 of 2)
Gene lists read by software from the paper's tables and supplementary files (Rummagene). Names were converted to human gene symbols, whatever the organism studied; row order is not kept.

Column: 41398_2025_3509_MOESM2_ESM.xlsx-NPC_gene_set-GENE_NAME
Genes (1363): AAAS AAMP AATF ABAT ABHD3 ABI2 ACAT2 ACER3 ACKR3 ACSS2 ACTB ACTG1 ACTG2 ACTN1 ACTR2 ACTR3 ADAM12 ADAM19 ADAM9 ADGRG1 ADGRV1 ADISSP ADRM1 ADSL AFAP1 AFF4 AGFG1 AHNAK AHR AKAP11 AKAP12 AKAP6 AKIRIN1 AKR1A1 AKR1B1 AKT3 ALKBH2 ALPK2 ALPL ALYREF ANAPC11 ANAPC15 ANK2 ANKRD1 ANKRD6 ANP32B ANXA1 ANXA2 ANXA5 AP2S1 AP3S1 APBB1 APC APCDD1 APEX1 APLP2 APOC1 APOD APP APPBP2 APRT ARF1 ARHGAP21 ARHGDIA ARHGEF12 ARHGEF40 ARHGEF7 ARID1A ARID5B ARL2 ARL4A ARL4C ARL6IP1 ARL6IP5 ARL8B ARMCX3 ARPC1B ARPC5 ARPP19 ASAH1 ASF1B ATAD1 ATCAY ATL1 ATP1B1 ATP2B1 ATP2B4 ATP2C1 ATP6AP2 ATP6V1A ATP6V1B2 ATP6V1G1 ATP7A ATXN2L AURKAIP1 AXL AZIN1 B2M B3GAT1 B4GALT2 BABAM1 BACH1 BACH2 BAG1 BANF1 BASP1 BBS9 BCAR1 BCAT2 BCL11A BCL2L12 BCL6 BIRC2 BLOC1S1 BMPR2 BNIP2 BNIP3L BPNT2 BRD10 BRD2 BRWD1 BTBD1 BTF3 BTG3 BUD31 BZW1 C12orf75 C1orf198 C3orf70 C5orf15 C5orf22 CA2 CAB39 CADM1 CALD1 CALM2 CALR CALU CAMK2D CAMK2N1 CANX CAP1 CAPN2 CAPRIN1 CAPZA1 CAPZA2 CAPZB CARHSP1 CARM1 CAV1 CAV2 CBX3 CCAR1 CCDC124 CCDC184 CCDC50 CCDC85C CCNI CCNYL1 CCT4 CCT5 CCT7 CD109 CD44 CD47 CD59 CD63 CD9 CDC37 CDC42EP3 CDC50A CDH11 CDH2 CDK17 CDK2AP1 CDK4 CDKN1B CDV3 CELF2 CELSR1 CENPH CENPV CEP170 CETN2 CFL1 CHL1 CHMP4A CHST3 CHSY1 CISD1 CKB CKS1B CLASP2 CLDND1 CLINT1 CLSPN CLTC CLU CMPK1 CNN3 CNP CNPY2 COA6 COL11A1 COL14A1 COL4A1 COL4A2 COL5A2 COL6A1 COL8A1 COL9A3 COMMD4 COMT COPA COPE COPS6 COPS8 CORO1C COTL1 COX5B COX6A1 COX6B1 COX7A2 COX8A CPD CPEB2 CPSF4 CPVL CRABP2 CRB2 CRHBP CRIM1 CRIP2 CRK CRMP1 CS CSK CSNK1G2 CSNK2B CSRNP3 CSRP1 CST3 CSTB CTNNA1 CTSB CTSC CTTNBP2NL CTXN1 CUTA CXADR CYB5B CYB5R2 CYC1 CYFIP1 CYP26A1 CYP51A1 DAZAP2 DBI DBNDD1 DCC DCX DCXR DDAH1 DDB1 DDIT4 DDR1 DDX17 DDX21 DDX3X DDX56 DDX6 DENND5A DHCR24 DHCR7 DHRS3 DHX9 DKK3 DNAJC3 DNER DNM1L DOCK7 DOK5 DPYSL2 DRAP1 DST DTX4 DTYMK DUSP4 DYNC2I2 DYNLT1 EBP ECH1 ECHDC1 ECI1 EDF1 EEF1A1 EEF1D EEF2 EHBP1 EID1 EIF2A EIF3D EIF3F EIF3G EIF3H EIF3I EIF3K EIF3M EIF4A3 EIF4B EIF4EBP1 EIF4G2 EIF4H EIF5A EIF5AL1 EIF6 ELAVL3 ELAVL4 ELK3 ELOF1 ELOVL6 EMD EMILIN2 EMP1 ENAH ENC1 ENO1 ENOPH1 ENPP2 ENSA EPB41L3 EPHA3 EPHA4 EPS15 EPS8 ERBB4 ERGIC3 ERI3 ERRFI1 ETS1 ETV6 EXOC5 EXOSC3 EXOSC8 F2R FAABTP FABP5 FABP7 FADS2 FAM107B FAM110B FAM117A FAM168A FAM177A1 FAM89A FAM89B FARP1 FASN FAT1 FAT4 FAU FBL FBN2 FBXL5 FBXO11 FDFT1 FDPS FERMT2 FEZ1 FEZ2 FGF13 FHL1 FKBP9 FLNA FLNC FMNL2 FN1 FNBP1 FNBP1L FNDC3B FOLH1 FOS FOXN3 FRG1 FRMD4A FRMD6 FST FSTL1 FTH1 FTL FUNDC2 FUS FUT8 FYTTD1 FZD3 G6PC3 GABARAP GABARAPL2 GABBR1 GABRB3 GADD45GIP1 GALC GALNT2 GANAB GAP43 GAPDH GATM GDAP1 GDAP1L1 GINS2 GJA1 GLCE GLIPR1 GLIPR2 GLIS3 GLO1 GMFB GNAI3 GNAQ GNB1 GNB2 GNB4 GNG12 GNG2 GNG4 GOLGA7 GOLM2 GOLPH3 GPATCH4 GPC1 GPC3 GPC4 GPI GPM6A GPM6B GPR155 GPR17 GPX1 GPX4 GRB10 GREB1 GRINA GRSF1 GSK3B GSPT1 GSTA4 GSTP1 GULP1 GYPC HBD HCFC1 HDAC1 HDAC3 HDAC9 HES1 HES6 HHIP HIF1A HIGD1A HIPK1 HK1 HLA-B HM13 HMCES HMGA1 HMGCR HMGCS1 HMGN1 HMGN4 HNRNPA1 HNRNPA1L2 HNRNPAB HNRNPD HNRNPH1 HNRNPH3 HNRNPM HOXA1 HOXA4 HOXA5 HOXB1 HOXB2 HOXB3 HOXB4 HOXB5 HOXB6 HOXC4 HOXD4 HPS5 HSD17B10 HSD17B12 HSP90AA1 HSP90AB1 HSPA13 HSPA8 HSPB1 HSPBP1 HSPE1 ID1 ID2 ID4 IDH2 IDI1 IFI16 IFI6 IFIT5 IFNAR1 IGDCC3 IGF1R IGF2BP1 IGFBP2 IGFBP7 IL13RA1 IL1RAP IL6ST ILDR2 IMP3 IMPDH2 INA INSIG1 IQGAP1 IRF2BP2 IRF2BPL IRS2 IRX3 ISG15 ISYNA1 ITGA2 ITGAV ITGB5 ITGB8 ITM2B ITM2C JAK1 JTB KAT2B KCND3 KCNMB4 KDM3A KDM5B KHSRP KIDINS220 KIF1B KIF5A KIF5B KLF10 KLF6 KLF7 KLHDC3 KLHL9 KPNA1 KPNA6 KTN1 L1CAM LAMA4 LAMC1 LAMP1 LAMP2 LASP1 LATS2 LBH LDHB LEPROT LGALS3BP LGR4 LIFR LIMA1 LIMK2 LIMS1 LIN28A LITAF LIX1L LMCD1 LMNB1 LOXL2 LOXL3 LPAR1 LPIN1 LPP LRCH3 LRP10 LRRC17 LRRN3 LSAMP LSM2 LSM4 LSM7 LSS LTA4H LTAP1 LYAR LYPD1 LZTS1 MACF1 MAF1 MAGOH MAGOHB MALT1 MAMDC2 MAML2 MAN1A2 MAN2A2 MAP1LC3B MAP2K2 MAP4 MAP4K5 MAPK1 MAPK6 MAPRE1 MARCKS MARCKSL1 MAT2A MATN2 MATN3 MATR3 MAZ MBNL2 MBP MCAM MCFD2 MCL1 MCM5 MCM7 MCRS1 MDH2 MDK MEGF9 MEIS2 MEOX1 METAP1 METRN METRNL MFSD2B MGAT4B MGST1 MID1 MID1IP1 MIIP MLEC MLLT11 MMAB MMD MMGT1 MMP15 MOXD1 MPDU1 MPLKIP MPST MRC2 MRPL11 MRPL12 MRPL23 MRPL27 MRPL4 MRPL48 MRPL52 MRPL57 MRPS15 MRPS21 MRPS31 MRPS34 MRPS6 MRPS9 MRTO4 MSI2 MSL1 MSMO1 MSRB3 MSX1 MTA1 MTCL1 MTDH MTMR6 MTPN MUC12 MVD MVK MXI1 MXRA7 MYDGF MYEF2 MYH10 MYH9 MYL12B MYL9 MYO5A MYRF MZT2B NAA38 NACA2 NACAD NAMPT NANOS1 NANS NAP1L1 NASP NBEAL1 NCAM1 NCAN NCKAP1 NCOA4 NDFIP1 NDRG4 NDUFA11 NDUFA13 NDUFA2 NDUFA3 NDUFA7 NDUFB7 NDUFB8 NDUFB9 NDUFC1 NDUFC2 NDUFS3 NDUFS6 NDUFS7 NDUFS8 NDUFV2 NDUFV3 NEBL NEDD4 NEFL NEFM NEK3 NEK6 NES NEUROG2 NFE2L2 NFIA NFIB NHSL1 NHSL2 NICOL1 NLGN2 NLRP1 NME1 NMNAT2 NOB1 NOL4L NOP56 NPM1 NPM3 NPS NPTN NR2C1 NR2F1 NR3C1 NR6A1 NRBP2 NREP NRIP1 NSDHL NSFL1C NT5E NTAN1 NTHL1 NTPCR NTRK3 NUAK2 NUCLEOLIN NUDC NUDT5 OAT OAZ1 ODC1 OGFRL1 OLFML2A OPTN OSMR OTUB1 P3H2 PABPC4 PABPN1 PAFAH1B1 PAFAH1B2 PAFAH1B3 PALLD PALM PAM PANK3 PAPSS1 PBX1 PBX3 PCBD1 PCBP1 PCDH9 PCGF5 PCMT1 PCNA PCSK9 PCYT2 PDE1C PDLIM5 PDP1 PDPN PDZD4 PDZRN3 PEA15 PES1 PFN1 PGAM1 PGM2L1 PGP PGRMC1 PHB1 PHB2 PHC2 PHF14 PHF5A PHGDH PHLDA1 PHLDB2 PHPT1 PHYHIPL PICALM PIGM PJA2 PKNOX2 PLAGL1 PLAT PLEKHB2 PLIN2 PLIN3 PLOD3 PLP1 PLXNA2 PLXND1 PMEPA1 PMP2 PMP22 PNMA1 PNMA2 PNPLA8 PNRC2 POLD2 POLR2A POLR2E POLR2I POLR2J POLR2L PON2 POU3F2 POU3F3 POU5F1 PPDPF PPM1B PPM1K PPP1CA PPP1CB PPP1R18 PPP1R7 PPP2CB PPP2R5C PPP3CB PPP4C PPP4R2 PPP6R3 PQBP1 PRDX1 PRDX2 PRDX5 PRKACA PRKAR1A PRKCSH PRMT1 PRNP PRSS23 PRTG PSAT1 PSMA2 PSMA4 PSMB1 PSMB3 PSMB4 PSMB6 PSMB7 PSMC3 PSMC4 PSMD3 PSMD4 PTAR1 PTBP1 PTEN PTGR3 PTMA PTMS PTOV1 PTP4A2 PTPN11 PTPN12 PTPRF PTPRZ1 PTTG1IP PTX3 PUM2 PXDC1 PXDN PYCR1 PYGB QKI QPRT QSOX1 RAB10 RAB14 RAB18 RAB1A RAB21 RAB2B RAB31 RAB34 RAB5A RAB6A RAB6B RAB7A RAB9A RABAC1 RAC1 RAD21 RAN RANBP1 RANBP9 RAP1A RAP1B RAP1GDS1 RAPGEF2 RAPH1 RARB RB1 RBP1 RBPMS RC3H2 RCAN1 RCOR2 RDH10 RDX REC8 REEP3 RELN RFC2 RFC4 RFTN1 RGCC RGMA RHBDL3 RHEB RHOA RHOBTB3 RHOC RHOQ RIMS3 RNASEH2C RNF11 RNF13 RNF145 RNF19A ROMO1 RP2 RPL10 RPL10A RPL11 RPL12 RPL13 RPL14 RPL15 RPL17 RPL18 RPL18A RPL19 RPL22L1 RPL23 RPL23A RPL24 RPL26 RPL27 RPL27A RPL28 RPL29 RPL3 RPL30 RPL31 RPL32 RPL35 RPL35A RPL36 RPL36A RPL37 RPL37A RPL38 RPL39 RPL4 RPL41 RPL5 RPL7A RPL8 RPL9 RPLP0 RPLP1 RPLP2 RPRM RPS10 RPS11 RPS12 RPS13 RPS14 RPS15 RPS16 RPS17 RPS18 RPS19 RPS2 RPS20 RPS21 RPS24 RPS25 RPS26 RPS27 RPS27L RPS28 RPS29 RPS3 RPS4X RPS4Y1 RPS5 RPS6 RPS7 RPS8 RPS9 RRAGD RSL1D1 RTN1 RTN4 RUFY3 RUVBL1 RUVBL2 S100A10 S100A11 S100A16 S100A6 S100B SACS SAFB SAFB2 SAMD4A SARAF SAT1 SBDS SCAND1 SCARB2 SCD5 SCG3 SCN3B SCOC SCP2 SCRG1 SCRN1 SCUBE2 SCYL2 SDCBP SEC13 SEC14L1 SEC23A SEC24A SEC61A1 SEC61B SEC62 SECISBP2L SEL1L3 SEMA5A SEMA6A SENP7 SERINC1 SERINC3 SERPINB9 SERPINE1 SET SF3A3 SF3B4 SF3B5 SFRP1 SFRP2 SFT2D2 SGCB SH3BGRL SH3BGRL3 SH3BP4 SH3BP5 SH3GLB1 SHC3 SHISA3 SHISA5 SHMT2 SIGIRR SIPA1L2 SIRT2 SKA2 SKAP2 SLAIN1 SLC12A2 SLC1A5 SLC25A1 SLC25A3 SLC25A5 SLC2A1 SLC35F1 SLC35F6 SLC38A2 SLC39A10 SLC44A1 SLC9D1 SLIRP SMARCB1 SMARCC2 SMIM13 SMOC2 SNAP25 SNAPC3 SNF8 SNRNP70 SNRPA SNRPB SNRPC SNRPD1 SNRPD2 SNRPD3 SNRPE SNRPF SNRPN SNX4 SNX7 SOCS2 SOCS3 SORBS2 SORT1 SOWAHC SOX11 SOX2 SOX3 SOX6 SOX9 SPAG9 SPARC SPON2 SPPL2A SPRED2 SPRING1 SPSB4 SPTBN1 SPTSSA SQLE SRD5A1 SRM SRP9 SRRM2 SRSF1 SRSF7 SSBP1 SSBP2 SSH1 SSR1 SSUH2 ST8SIA1 STARD3NL STARD4 STAT3 STAU1 STC2 STIP1 STK39 STMN1 STMN2 STMN3 STOML2 STRAP STRN3 STX12 STX2 STX7 SULF1 SUMO1 SUMO3 SURF2 SYPL1 SYT1 SYT11 SYTL2 TAB2 TACC1 TACR1 TADA3 TAF10 TAF13 TAF15 TAGLN TAPBP TAX1BP3 TBCA TBL1XR1 TCF12 TCOF1 TCP1 TEAD2 TERF2IP TFDP2 TFPI2 TGFB1I1 TGFBR1 TGOLN2 THAP7 THBS1 THBS4 THOC6 THRAP3 THSD7A TIMM13 TIMM17B TIMM50 TIMP2 TKT TLE1 TM4SF1 TM7SF2 TM9SF3 TMBIM6 TMCC1 TMED10 TMED2 TMED5 TMED7 TMEM106C TMEM123 TMEM158 TMEM165 TMEM167A TMEM256 TMEM263 TMEM59 TMEM97 TMEM9B TMSB10 TMSB15A TMSB4X TNC TNFRSF1A TNFRSF21 TNPO1 TOMM20 TOMM40 TOR1AIP2 TOX TPBG TPM1 TPM3 TPM4 TRAK1 TRAM1 TRAPPC1 TRAPPC2L TRAPPC6A TRIB2 TRIM2 TRIM28 TRIM36 TRIM71 TRIO TRIP12 TRMT112 TRMT5 TSC22D1 TSHZ1 TSPAN13 TSPAN18 TSPAN7 TSPYL2 TTC19 TTC3 TUBA1B TUBA1C TUBB TUBB2B TUFM TXN2 TXNIP U2AF2 UBA3 UBA52 UBASH3B UBB UBC UBE2D2 UBE2E1 UBE2E3 UBE2G1 UBE2H UBE2I UBE2M UBE2N UBL3 UBL5 UBQLN1 UBR3 UCHL1 UCP2 UGP2 UGT8 UMPS UPP1 UQCC2 UQCR10 UQCR11 UQCRC1 URM1 USP32 USP33 USP9X VAMP5 VAT1L VBP1 VCL VCP VDAC1 VGLL3 VMP1 VPS25 VPS72 WAC WASF1 WASF3 WDFY3 WDR1 WDR26 WDR47 WDR5 WDR74 WEE1 WIPF1 WLS WNT2B WSB2 WWC1 WWC2 XIAP XPR1 YAP1 YPEL5 YWHAB YWHAE YWHAG YWHAH YWHAQ YWHAZ ZC3H7A ZCCHC24 ZDHHC2 ZDHHC20 ZEB2 ZFAND5 ZFAND6 ZFP36L1 ZFR ZFTA ZNF217 ZNF428 ZNF511 ZNF706

Column: 41398_2025_3509_MOESM2_ESM.xlsx-OPC_gene_set-GENE_NAME
Genes (918): A2M ABCC5 ABCD3 ABCE1 ABI2 ABTB3 ACSL4 ACTA2 ACTB ACTC1 ACTG1 ACTN1 ADAM9 ADD3 ADGRA3 ADGRG6 ADGRL2 ADGRV1 ADH5 AFF3 AGPAT5 AHCY AHNAK AJUBA AKAP12 AKAP9 AKR1B1 ALDH7A1 ALKBH7 ALPK2 ALYREF ANKRD1 ANLN ANP32A ANP32E ANXA1 AP1S2 API5 APOD ARHGAP11A ARHGAP29 ARHGEF40 ARL6IP5 ARL6IP6 ASCC3 ASPM ATAD2 ATCAY ATP6V0B ATP6V1G1 ATP7A AURKA AURKB BAMBI BARD1 BCAT1 BCCIP BEX2 BIRC5 BMP7 BOC BOD1 BTG3 BUB1 BUB1B BUB3 BZW1 BZW2 C12orf57 C12orf75 C1QBP CA2 CALD1 CAMK2D CAMK2N1 CANX CAPN2 CAV1 CAV2 CBX1 CBX3 CBX5 CCDC34 CCDC47 CCDC80 CCL2 CCNA2 CCNB1 CCNB2 CCND1 CCNG1 CCNG2 CCNI CCT6A CD109 CD200 CD44 CD59 CD63 CD9 CDC20 CDC42EP3 CDCA3 CDCA4 CDCA5 CDCA7L CDCA8 CDH11 CDH2 CDH6 CDK1 CDK2AP1 CDK6 CDKN1C CDKN3 CELF4 CELF5 CENPA CENPE CENPF CENPK CENPU CEP55 CHCHD3 CHEK1 CHRDL1 CHST11 CKAP2 CKAP2L CKAP4 CKAP5 CKS1B CKS2 CLDN11 CLTC CNBP CNN3 CNOT1 CNP CNPY2 CNTN2 CNTNAP2 COA1 COL11A1 COL1A2 COL2A1 COL4A1 COL4A2 COL5A1 COL5A2 COL6A1 COL9A3 COPS8 COTL1 COX4I1 COX5B CPNE8 CRABP1 CRABP2 CRB2 CRHBP CRIM1 CRIP2 CRISPLD1 CSE1L CSRP2 CTCF CTDSPL2 CTPS1 CUTA CXCR4 CYB5R2 CYCS CYFIP1 DBX2 DCK DCP2 DCTPP1 DCX DDAH1 DDAH2 DDB1 DDR1 DDX21 DEK DENR DEPDC1B DHFR DHRS3 DKC1 DKK3 DLGAP5 DLL3 DNAAF5 DNAJC10 DNAJC9 DNER DOK5 DSCC1 DST DSTN DTL DTX4 DTYMK DUT E2F5 E2F7 EAPP EBF1 EBF3 EBNA1BP2 ECT2 EDF1 EDN1 EDNRB EEF1B2 EFNB2 EFNB3 EFTUD2 EGF EGR1 EIF1B EIF2S2 EIF3B EIF3J EIF3K EIF4A2 EIF4B EIF4H ELAVL1 ELAVL2 ELAVL3 ELAVL4 ELOVL2 ELOVL5 EML1 ENAH ENO1 ENOPH1 EPB41 EPHA3 EPHA7 ERBB3 ETF1 ETFB EXT1 EZR F2R FABP7 FAM181A FAM89B FANCD2 FANCI FAT1 FAT4 FAU FBLN1 FBN2 FBXO5 FDPS FEN1 FGFBP3 FGFR1 FGFR2 FGFR3 FHL1 FKBP4 FKBP5 FLNA FLNC FNDC5 FOLH1 FOS FOXB1 FOXM1 FRAS1 FRRS1L FST FSTL1 FTH1 FTL FUBP3 FZD10 FZD2 FZD3 FZD7 G3BP1 GART GAS1 GBX2 GDAP1L1 GDF11 GGCT GGH GINS1 GINS2 GINS4 GJA1 GJC1 GLI3 GLIPR1 GLIPR2 GLO1 GLRX5 GMFB GMNN GNG11 GNG12 GOT2 GPC1 GPC2 GPC4 GPM6B GPN1 GPR155 GPR17 GRB10 GREB1 GRSF1 GSN GTPBP4 HADH HAUS6 HDAC1 HDAC9 HDGF HEG1 HELLS HES4 HES5 HES6 HMGA2 HMGB1 HMGB2 HMGCS1 HMGN1 HMGN2 HMGXB4 HMMR HNRNPA2B1 HNRNPA3 HNRNPC HNRNPD HNRNPF HNRNPH1 HNRNPL HNRNPR HNRNPU HOXA4 HOXB3 HOXB4 HOXB5 HOXC4 HS2ST1 HS3ST3B1 HS6ST1 HSDL2 HSP90AA1 HSP90B1 HSPA4L HSPA8 HSPD1 HSPH1 ID1 ID2 ID3 ID4 IDH2 IER3 IFI6 IFT22 IFT57 IGFBP3 IGFBPL1 ILDR2 ILF2 ILF3 INA INSM1 INTU IPO5 IRF2BP2 IRF2BPL IRS1 IRS2 IRX2 IRX5 ITGB1BP1 ITGB8 ITM2B JADE1 JAM2 KANK1 KCNQ2 KIF11 KIF14 KIF15 KIF18B KIF1B KIF20A KIF23 KIF2C KIF4A KIF5A KLF10 KLHL24 KLHL35 KNSTRN KPNA2 KPNB1 KRT18 KTN1 LAMA4 LAMP5 LAPTM4B LASP1 LBR LDHA LFNG LGALS3 LGR4 LHX1 LIMK2 LIPG LIX1 LIX1L LMNB2 LPL LRAT LRIG1 LSAMP LSM3 LSM5 LSM6 LUC7L2 LYPLA1 MAD2L1 MAL MALT1 MAMDC2 MAP1LC3B MAP2K1 MAP4K4 MAP6 MAPRE1 MAPT MARCKS MASTL MAT2A MAT2B MBP MCM10 MCM2 MCM3 MCM4 MCM6 MCM7 MCM8 MDC1 MDH1 ME1 MEGF10 MELK MEST MGST1 MID1 MKI67 MPZ MRC2 MRPL19 MRPL3 MSH6 MTCL1 MTHFD1 MTTP MYBL2 MYCN MYH10 MYH9 MYL12B MYL9 MYRF MZT1 NAA50 NACC2 NADK2 NBEAL1 NCALD NCAN NCAPD2 NCAPD3 NCAPG NCAPH NDC1 NEDD1 NEDD4 NELL2 NENF NEO1 NES NETO2 NEUROG1 NEUROG2 NEXN NFASC NFIA NFYB NGFR NHLH1 NHLH2 NHSL1 NNAT NOLC1 NONO NOP56 NOTCH1 NOTCH3 NPC2 NPPC NR2F2 NR3C1 NRARP NRAS NREP NSG1 NSL1 NSUN2 NTRK2 NTRK3 NUAK1 NUAK2 NUCKS1 NUCLEOLIN NUP153 NUP50 NUP54 NXN ODC1 ODF2 OIP5 ONECUT2 ORC6 P2RX3 P3H2 PA2G4 PAICS PALLD PARP1 PAWR PAX6 PBK PBX1 PCBP4 PCDH17 PCDH18 PCDH8 PCGF5 PDE1C PDIA4 PDLIM2 PDLIM3 PDLIM5 PDPN PEG10 PERP PFDN5 PFKP PFN2 PGAM1 PHC2 PHF10 PHGDH PHLPP1 PIGM PIM1 PKM PLEKHA1 PLEKHG1 PLEKHG4B PLIN3 PLK1 PLK4 PLP1 PLS3 PLXND1 PMP2 PNMA2 PODXL POLA1 POLE3 POLE4 PON2 POU2F2 POU3F2 POU3F3 PPA1 PPAT PPIA PPIF PPIL1 PPP1CC PPP4R1 PPP4R2 PPT1 PRC1 PRDX3 PRDX5 PRDX6 PREX1 PRKDC PROM1 PRPF38A PRR11 PRSS23 PRSS35 PSAT1 PSIP1 PSMA4 PSMC3IP PSRC1 PTBP1 PTCD3 PTCH1 PTGES3 PTN PTPRF PTTG1 PTX3 PURB QKI RAB2A RAB31 RAB33A RAB3C RAB7A RABAC1 RACGAP1 RAD21 RAD51AP1 RAI14 RAN RANBP1 RANGAP1 RBFOX2 RBM12 RBM14 RBMX RBP1 RCN1 RCN2 RDH10 REC8 RFC3 RFC5 RFTN1 RFX4 RGS16 RGS5 RHEB RHNO1 RHOU RIF1 RMI1 RNF130 RNF138 RNF19A RNPS1 RPA1 RPA2 RPL12 RPL28 RPL41 RPS10 RPS17 RPS23 RPS26 RPSA RRAGD RRM1 RRM2 RTKN2 RTN1 S100A10 S100B S1PR3 SACK1D SACS SAE1 SALL1 SALL2 SAT1 SATB1 SCD SCG3 SCG5 SCRG1 SCRN1 SCUBE2 SCUBE3 SDC2 SDCBP SDHD SEL1L3 SEMA5B SEPHS1 SERBP1 SERINC1 SERPINE1 SERPINH1 SET SF3B3 SFPQ SFRP1 SFRP2 SFXN1 SH3BP4 SHC3 SHCBP1 SHMT2 SHROOM3 SIRT2 SIVA1 SKA2 SKA3 SKAP2 SKP2 SLBP SLC1A3 SLC20A1 SLC20A2 SLC25A3 SLC2A1 SLC2A3 SLC35D2 SLC5A6 SLC7A1 SLC7A5 SLIT2 SMAD3 SMC1A SMC2 SMC3 SMC4 SMCHD1 SMO SMS SNAP25 SNRPD1 SNRPG SNX5 SOCS3 SORBS2 SORT1 SOX1 SOX10 SOX21 SOX3 SOX4 SOX6 SOX9 SPAG16 SPARC SPATS2L SPC24 SPDL1 SPINT2 SPON2 SPP1 SPRY2 SRF SRP9 SRRM1 SRRM4 SRSF2 SRSF3 SSR3 SSR4 SSRP1 SSTR2 SSX2IP ST18 STARD7 STIL STK26 STK39 STMN2 STMN3 STMN4 SULF1 SULF2 SUMO1 SUMO3 SUPT16H SUV39H2 SYNCRIP SYPL1 SYT1 SYT4 TACC3 TACR1 TAGLN TAGLN3 TARDBP TBCB TCF3 TCF7L1 TEAD1 TENM3 TERF2IP TFAM TFAP2A TFPI2 TFRC TGIF1 THBS1 THSD7A TIMCC TIMELESS TIMM17A TK1 TMED2 TMEM106C TMEM14B TMEM158 TMEM209 TMEM47 TMEM59 TMPO TMSB10 TMSB15A TMSB4X TMX1 TNFRSF12A TNFRSF21 TNFSF4 TOP2A TP53 TP53BP2 TP53INP2 TPI1 TPM1 TPM2 TPM3 TPM4 TPX2 TRA2B TRIAP1 TRIM24 TRIM59 TRIP13 TSC22D1 TSLIG3B TSPAN6 TTYH1 TTYH3 TUBA1A TUBA1B TUBB2B TUBB4B TUBB6 TXNDC17 TXNRD1 TYMS UBA2 UBB UBC UBE2C UBE2E3 UBE2QL1 UBE2S UBE2T UBP1 UBTD2 UCHL1 UCK2 UGT8 UHRF1 UNC119B USP1 USP10 USP39 USP7 USP9X VAT1 VAT1L VCL VEPH1 VGLL3 VIM VTI1B VWA1 WBP11 WDR1 WEE1 WLS WSB1 WWC1 XBP1 XPO1 XPOT XRCC5 YAP1 YBX1 YBX3 YES1 YWHAH YWHAZ ZC3H14 ZFP36L2 ZIC1 ZIC2 ZIC3 ZKSCAN1 ZNF121 ZNF146 ZNF706 ZWILCH ZWINT

Column: 41398_2025_3509_MOESM2_ESM.xlsx-OL1_gene_set-GENE_NAME
Genes (1609): AADAT AAMDC AASS ABCA1 ABCC5 ABHD12 ABHD2 ABI1 ABI2 ABL2 ABLIM1 ACAA1 ACAN ACAP2 ACAT1 ACAT2 ACBD3 ACLY ACOT9 ACP2 ACP6 ACSL1 ACSL3 ACSS3 ACTG1 ACTN4 ACTR10 ACTR8 ACVR1 ACVR2B ADAM10 ADAM23 ADAM9 ADAMTS4 ADAR ADARB1 ADCK2 ADD1 ADGRG6 ADGRV1 ADH5 ADIPOR1 ADPGK AEBP1 AFAP1L2 AFF1 AFF4 AGPAT1 AGPAT2 AGPAT3 AHNAK AHR AKR1B1 ALDH9A1 ALS2 AMFR AMOTL2 ANAPC13 ANAPC5 ANGPTL7 ANKIB1 ANKRD28 ANKRD50 ANKS1B ANP32A ANXA11 ANXA2 ANXA5 AP1B1 AP1S2 AP1S3 APAF1 APC APCDD1 APEX1 APH1B APLP2 APMAP APOD APP ARAF ARCN1 ARF1 ARFGEF2 ARHGAP15 ARHGAP18 ARHGAP19 ARHGAP5 ARHGEF12 ARHGEF7 ARID5A ARID5B ARK2C ARL13B ARL2BP ARL4C ARL6IP5 ARL8B ARMCX3 ARPC1B ARPC2 ARPC5 ARPC5L ARSA ASAH1 ASB8 ASPH ASPHD2 ASTN2 ATAD1 ATCAY ATF4 ATF6 ATG101 ATL3 ATOX1 ATP10D ATP11A ATP11B ATP1A1 ATP2B4 ATP6AP1 ATP6AP2 ATP6V0B ATP6V0E1 ATP6V0E2 ATP6V1C1 ATP6V1D ATP6V1E1 ATP6V1F ATP6V1G1 ATP7A ATRN ATRNL1 ATXN1 AXL B2M B3GNT7 B4GALT1 B4GALT6 BACE2 BACH1 BACH2 BAMBI BASP1 BBX BCAP29 BCAT1 BCL6 BDH2 BIRC2 BIRC5 BMAL2 BMI1 BMP5 BMP7 BMPR2 BOC BPNT1 BPNT2 BRAP BRI3 BRI3BP BROX BST1 BTBD3 BTF3 BTN2A1 BTN2A2 C12orf76 C1GALT1C1 C1orf198 C1orf56 C3orf70 C5orf15 C5orf22 C5orf24 CABIN1 CACNB2 CADM1 CALM2 CALU CAMSAP2 CANT1 CANX CAP1 CAP2 CAPN1 CAPNS1 CAPZA1 CAST CBFB CBR1 CBX1 CBX5 CC2D1B CCDC126 CCDC50 CCDC85C CCND1 CCNG1 CCSER2 CCT5 CCT6A CD109 CD164 CD46 CD47 CD59 CD63 CD74 CD81 CD9 CDC42SE1 CDC50A CDK17 CDON CDS2 CEBPD CELF1 CELF2 CENPF CENPV CERCAM CERS2 CFAP20 CFL1 CHD3 CHL1 CHMP2B CHMP5 CHP1 CHPF CHST11 CHST14 CHST3 CHSY1 CIB1 CKB CKS2 CLCC1 CLDN11 CLDND1 CLIC1 CLINT1 CLIP4 CLN8 CLSTN1 CMTM3 CMTM6 CNBP CNDP1 CNDP2 CNP CNPY2 CNR1 CNTN6 CNTNAP2 COL11A1 COL11A2 COL14A1 COL15A1 COL18A1 COL22A1 COL4A1 COL4A2 COL4A5 COL5A2 COL5A3 COL8A1 COL9A1 COL9A3 COMT COPA COQ10B COQ4 COTL1 CP CPD CPE CPEB2 CPED1 CPNE3 CPPED1 CRABP2 CRB2 CREB3L2 CREG1 CRHBP CRK CRMP1 CRTAP CRYAB CRYL1 CSDE1 CSE1L CSRNP1 CSRP1 CTDSP2 CTNNA1 CTNS CTSA CTSB CTSC CTSD CTSL CTTN CUL4B CXADR CXCL12 CXCR4 CYB561D1 CYB5B CYB5R1 CYB5R2 CYB5R3 CYBRD1 CYCS CYLD CYP27A1 CYP4V2 CYSTM1 CYYR1 DACH1 DACT1 DACT2 DACT3 DAG1 DAZAP2 DBNDD1 DCLK1 DCP1A DCTN6 DDOST DDRGK1 DDX60L DEGS1 DEK DENND4A DENND5A DEPDC1B DHRS1 DHRS7 DIP2B DIP2C DLC1 DMD DMRTA1 DMXL1 DNAAF9 DNAJB1 DNAJC1 DNAJC3 DNM3 DOCK7 DOCK9 DOK1 DOK5 DPAGT1 DPH3 DPP7 DPY19L1 DPY19L4 DPYSL2 DPYSL3 DPYSL5 DSEL DST DTNBP1 DTX3L DTX4 DUSP14 DUSP3 DUSP4 DYNLT3 EAPP ECHDC1 EDEM1 EEA1 EEF1B2 EEIG1 EFCAB14 EFEMP2 EFNA1 EFNB2 EFNB3 EFR3A EHBP1 EHD3 EHD4 EIF2AK2 EIF2AK4 EIF5A ELF1 ELK3 ELL2 ELOVL1 ELOVL5 ELOVL6 EMC1 EMC10 EMC3 EMC7 EMILIN2 EML1 EMP1 ENAH ENDOD1 ENO1 ENPP2 ENTPD4 EOGT EPB41L2 EPB41L4B EPDR1 EPHB2 EPS15 EPS8 ERBB2 ERBB3 ERGIC2 ERH ERLEC1 ERP27 ERP44 ERRFI1 ESYT2 ETHE1 ETS1 ETV3 ETV6 EVI5 EXOC2 EXOSC10 EXT2 F11R FAABTP FABP5 FABP7 FADS1 FAM107B FAM114A1 FAM13B FAM177A1 FAM222B FAM89A FARP1 FARS2 FASN FAT3 FBL FBN1 FBN2 FBXL20 FBXL3 FBXL5 FBXO42 FBXO7 FBXW5 FCGRT FDFT1 FDPS FERMT2 FEZ1 FGF13 FGFBP3 FGFR1 FHL1 FKBP14 FKBP9 FLII FLOT1 FMNL2 FN1 FNDC3B FNIP1 FNTB FOLH1 FOS FOSL2 FOXD3 FOXJ3 FOXO3 FRMD6 FRMD8 FSCN1 FSTL1 FSTL5 FUCA1 FUS FUT8 FXYD6 FYN FYTTD1 FZD3 FZD5 FZD6 FZD7 FZD8 G3BP1 GABRR1 GADD45B GAL3ST1 GALC GALNS GALNT1 GALNT10 GALNT15 GALNT2 GALT GAP43 GAPDH GAPVD1 GAS2L1 GAS2L3 GAS7 GATM GBP2 GCA GCC2 GDE1 GDF11 GDI2 GGA2 GINM1 GINS2 GIPC1 GJA1 GLB1 GLCE GLG1 GLIS3 GLMP GLOD5 GLTP GM2A GNB1 GNB4 GNB5 GNG12 GNG2 GNG4 GNG7 GNS GOLGA7 GOLPH3 GOLT1B GORASP2 GPC1 GPR107 GPR137B GPR155 GPR17 GPR180 GPT2 GPX8 GRB14 GRN GSDMD GSN GSTK1 GTF2H1 GTPBP2 GUK1 GYG1 H6PD HACD1 HACD2 HACD3 HADHB HBP1 HCLS1 HDAC2 HDAC4 HDGF HDIP1 HEATR5A HELZ HEPH HES5 HES6 HEXA HEXB HEY1 HEY2 HIPK3 HK1 HLA-A HLA-B HLA-C HLA-E HMGA1 HMGA2 HMGB1 HMGB2 HMGB3 HMGCR HMGCS1 HMGN1 HMOX2 HNRNPA0 HNRNPA1 HNRNPA2B1 HNRNPA3 HNRNPAB HNRNPC HNRNPD HNRNPDL HNRNPH1 HNRNPH3 HNRNPK HNRNPM HNRNPR HNRNPU HOXA3 HOXB2 HOXB3 HOXB4 HPS5 HSD17B12 HSP90AA1 HSP90AB1 HSPA5 HSPD1 HSPE1 HSPG2 HSPH1 HTATIP2 IBTK ICAM1 ID4 IDH1 IDH2 IDI1 IFI16 IFI27L2 IFI44L IFI6 IFIT1 IFIT2 IFIT3 IFNAR1 IFNAR2 IFNGR2 IGBP1 IGDCC3 IGF1R IGF2BP1 IGF2BP2 IGF2R IGFBP7 IGFBPL1 IGSF8 IKZF2 IL11RA IL13RA1 IL1RAP IL6ST ILF2 ILF3 IMMP2L INPP5A INSIG2 IPO5 IQGAP1 IRAK4 IRF7 IRF9 IRX2 IRX3 ISG15 ITFG1 ITGA2 ITGA6 ITGA9 ITGAV ITGB5 ITM2A ITM2B ITM2C ITPKC ITPR2 ITPRIPL2 ITSN2 IVD JAG1 JAK1 JAM2 JAM3 JMJD1C JMJD6 JUN KANK1 KAT2B KBTBD2 KCND3 KCNJ10 KCNK1 KCNMB4 KCNQ2 KCNS3 KCTD12 KCTD2 KCTD20 KDELR2 KDM1A KHDRBS1 KHK KHNYN KIAA0319L KIAA1217 KIAA2013 KLHL21 KLHL23 KLHL36 KLHL4 KLHL42 KPNA2 KPNB1 KRCC1 L1CAM L2HGDH LACTB LAMB1 LAMB2 LAMC1 LAMP1 LAMP2 LANCL1 LAP3 LAPTM4A LAPTM4B LARP4 LATS2 LDHB LEPROT LGALS1 LGMN LIFR LIG4 LIMA1 LIMD1 LIMK2 LIMS1 LIN28A LIPA LITAF LMAN2 LMBRD1 LMCD1 LMNA LONP2 LOXL2 LOXL3 LOXL4 LPAR1 LPGAT1 LPP LRCH3 LRP1 LRP10 LRP2 LRP4 LRRC15 LRRC58 LRRC59 LRRN1 LRRTM2 LSAMP LSM4 LSR LTBP1 LTBP3 LUZP2 LYPD1 MACF1 MAD2L1 MAF MAG MAGED2 MAGT1 MAL MAML2 MAN1C1 MAN2A1 MAN2A2 MAN2B2 MANBA MAP1B MAP1LC3B MAP2 MAP3K11 MAP4 MAP4K4 MAP4K5 MAP6 MAPK14 MARCKS MARCKSL1 MARVELD1 MAST2 MATN2 MATN3 MATR3 MAVS MBNL1 MBP MCAM MCFD2 MCM2 MCM4 MCM7 MDH1 MDK MED15 MEF2A MEF2C MEGF9 MEIS1 MEIS2 MEST MFAP3L MFN1 MFSD1 MFSD11 MFSD12 MFSD6 MGAT4B MGLL MGST1 MICA MICU2 MIEN1 MKNK1 MMP15 MOB3B MOBP MOG MOGS MORC3 MPG MPV17 MPZ MPZL1 MRPL11 MRPS18A MSI1 MSL1 MSRA MSRB3 MTHFD2 MTIF3 MTMR6 MTURN MVP MX1 MXRA7 MYADM MYCN MYH10 MYH14 MYH9 MYL12A MYL12B MYO1B MYO1C MYO9B MYRF NAA10 NACAD NAMPT NANOS1 NAP1L1 NAPEPLD NASP NBR1 NCLN NDEL1 NDUFS1 NDUFS5 NECAP2 NEDD4 NEFL NEK6 NEK7 NELL2 NES NEU1 NF2 NFASC NFE2L1 NFE2L2 NFE2L3 NFIB NFKB1 NFKBIA NHLRC3 NID2 NIPAL3 NIPSNAP3A NLGN2 NME1 NMRK1 NNAT NNT NONO NOP56 NOTCH2 NPC2 NPLOC4 NPM1 NPPC NQO1 NR2F1 NR2F2 NRBP2 NRDE2 NRIP3 NRP2 NT5DC2 NT5E NTRK2 NUCB1 NUCKS1 NUCLEOLIN NUDT11 NUDT4 NUMB OAT OAZ1 OCIAD2 ODC1 OLFML2A OPTN ORAI1 ORMDL2 OSBP OSBPL1A OSBPL2 OSBPL3 OSBPL9 OSGIN2 OSMR OSTF1 OSTM1 OTUD7B P2RX7 P3H1 P4HA2 P4HB PAG1 PAICS PALLD PAM PAPSS1 PAPSS2 PARP14 PARP4 PARP9 PAX6 PBX1 PBXIP1 PCDH15 PCDH17 PCNA PCSK7 PCYOX1 PCYOX1L PCYT1A PDCD10 PDCD5 PDE12 PDHX PDIA6 PDLIM4 PDP1 PDPN PEA15 PEBP1 PEG10 PEPD PFN2 PGM3 PHACTR1 PHACTR4 PHF14 PHGDH PHLDA1 PHLDB1 PHYHIPL PICALM PIEZO1 PIGC PIGH PIGM PIGO PIGS PIGT PIK3CA PIK3R1 PINK1 PITRM1 PJA2 PKIG PLA2G15 PLAT PLEKHA1 PLEKHA4 PLEKHB1 PLEKHB2 PLEKHF2 PLIN3 PLOD1 PLOD3 PLP1 PLP2 PLSCR1 PLXNB2 PMEPA1 PMP2 PMP22 PNRC1 POC1B PODXL POFUT1 POLR3C POMGNT1 POU3F2 POU3F3 POU5F1 PPARA PPCS PPFIA1 PPFIBP1 PPIC PPM1K PPP1CC PPP1R15A PPP1R18 PPP2CB PPP2R5A PRCP PRDM1 PRDM2 PRDX6 PRELID2 PRKAR1A PRKCA PRNP PROS1 PRTG PSAP PSEN1 PSIP1 PSMA4 PSMB8 PSMD5 PSME3 PSRC1 PTAR1 PTEN PTGES3 PTMA PTN PTPN11 PTPN14 PTPRD PTPRN2 PTTG1IP PTX3 PXDC1 PXDN PXN PYGB PYGL QSOX1 RAB13 RAB14 RAB15 RAB18 RAB2A RAB33A RAB3B RAB40B RAB5A RAB5B RAB6A RAB7A RABAC1 RABEP1 RAC1 RAD54L2 RAN RANBP1 RAP1A RAP1GDS1 RAP2A RAPGEF2 RASSF4 RBBP4 RBL2 RBM11 RBMS1 RBMX RBP1 RCAN1 RCAN3 RDH10 RDX RECK REEP3 REEP5 RELA RELL1 RFX4 RGCC RGMA RGS5 RHBDF1 RHOA RHOC RHOG RHOQ RIGI RNF103 RNF121 RNF13 RNF14 RNF144A RNF144B RNF169 RNF170 RNF213 RNF216 RNF4 RNFT1 RNPEPL1 RP2 RPL10 RPL10A RPL11 RPL12 RPL13 RPL13A RPL14 RPL18 RPL18A RPL19 RPL21 RPL23 RPL23A RPL24 RPL26 RPL27 RPL27A RPL28 RPL29 RPL3 RPL30 RPL31 RPL32 RPL34 RPL35 RPL35A RPL36 RPL37 RPL37A RPL38 RPL4 RPL5 RPL6 RPL7 RPL7A RPL8 RPL9 RPLP0 RPLP1 RPLP2 RPS10 RPS11 RPS12 RPS13 RPS14 RPS15 RPS15A RPS16 RPS17 RPS18 RPS19 RPS2 RPS20 RPS21 RPS23 RPS24 RPS25 RPS27 RPS27A RPS27L RPS28 RPS29 RPS3 RPS3A RPS4X RPS4Y1 RPS5 RPS6 RPS7 RPS8 RPS9 RPSA RRAGC RRAS RRBP1 RRM1 RRM2 RSL1D1 RSL24D1 RSPRY1 RSU1 RTKN RTN4 RUNX1 S100A1 S100A10 S100A11 S100A13 S100A16 S100A6 S100B SALL2 SAMD8 SAMHD1 SAP30BP SAR1B SASH1 SAT1 SATB1 SBDS SCAMP2 SCAP SCARB1 SCARB2 SCD SCP2 SCRG1 SCUBE2 SCYL2 SDC2 SDF4 SDHB SEC14L5 SEC24A SEC61A1 SEC62 SECISBP2L SEL1L SEMA3B SEMA3C SEMA4D SEMA5A SEPHS2 SERBP1 SERINC1 SERINC3 SERINC5 SERPINB6 SERPINB8 SERPINE2 SERTAD2 SET SFPQ SFRP2 SFT2D1 SFT2D2 SFXN3 SGCB SGCE SH3BP2 SH3BP5 SH3D19 SH3GLB1 SH3KBP1 SH3PXD2A SH3RF1 SH3TC2 SHC1 SHISA5 SHKBP1 SHMT2 SHROOM3 SIAE SIK3 SIL1 SIPA1L2 SIRT2 SKIC8 SKIL SLAIN1 SLC15A3 SLC16A1 SLC17A5 SLC1A1 SLC1A3 SLC23A2 SLC25A20 SLC25A36 SLC25A4 SLC26A2 SLC27A1 SLC30A4 SLC30A7 SLC33A1 SLC35A2 SLC35A3 SLC35B2 SLC35D2 SLC35F5 SLC35F6 SLC37A3 SLC38A1 SLC38A10 SLC39A13 SLC39A9 SLC41A1 SLC44A1 SLC9D1 SLK SLMAP SMAD2 SMARCA1 SMARCA2 SMARCA4 SMARCC1 SMOC2 SMPD1 SNAP23 SNRPC SNRPD1 SNRPD2 SNRPF SNTB2 SNX1 SNX14 SNX24 SNX7 SOAT1 SORBS1 SOWAHC SOX1 SOX10 SOX11 SOX2 SOX3 SOX4 SOX6 SOX8 SPARC SPATA13 SPCS3 SPINT2 SPMIP4 SPON2 SPPL2A SPRING1 SPTBN1 SPTLC1 SPTLC2 SPTSSA SQLE SQSTM1 SRGAP2 SRGAP2C SRP9 SRPX2 SRSF1 SRSF2 SRSF3 SRSF7 SRSF8 SS18 SSBP3 SSH1 SSRP1 STAMBP STARD13 STAT1 STAT2 STAT3 STIM1 STK3 STMN1 STMN3 STON1 STRN3 STX12 STX3 STX4 STX7 SULF1 SUMF2 SUMO2 SUN2 SUPT16H SURF4 SUSD1 SUSD5 SUSD6 SYNE1 SYNGR2 SYNJ2BP SYPL1 SYT11 TAB3 TACC1 TAGLN TAGLN3 TALDO1 TANC1 TAOK3 TAP1 TAPBP TCEAL1 TCF7L2 TDG TECPR1 TECPR2 TECR TES TEX264 TF TFE3 TGFB1I1 TGFBR2 TGOLN2 TIMP1 TIMP4 TIPARP TLCD2 TM2D2 TM4SF1 TM9SF2 TM9SF3 TMBIM1 TMBIM4 TMBIM6 TMCC3 TMCO1 TMED1 TMED10 TMED3 TMED4 TMED5 TMED7 TMED9 TMEM109 TMEM123 TMEM135 TMEM164 TMEM165 TMEM179B TMEM184B TMEM208 TMEM219 TMEM242 TMEM245 TMEM263 TMEM50A TMEM59 TMEM87A TMEM97 TMEM9B TMOD1 TMOD2 TMPO TMSB10 TMSB15A TMSB4X TMX3 TNC TNFRSF11B TNFRSF1A TNFSF4 TNIP1 TNIP2 TNS3 TOM1L2 TOMM34 TOP2A TOP2B TOR1AIP1 TOX3 TP53I13 TP53I3 TP53INP1 TP53INP2 TPH1 TPI1 TPP1 TPRA1 TPST1 TRA2B TRAF1 TRAK1 TRAK2 TRAM1 TRAM2 TRIM14 TRIM21 TRIM58 TRIM69 TRIM71 TRIO TRIP12 TRUB2 TSLIG3A TSPAN18 TSPAN31 TSPAN9 TSPO TSPYL5 TTLL7 TUBA1A TUBA1B TUBB TUBB2B TUBB4B TULP3 TXNIP TYMS UBA52 UBALD2 UBASH3B UBE2I UBE2W UBE3C UBL3 UBR1 UBR3 UBTD1 UBXN2A UBXN6 UEVLD UFM1 UGDH UGP2 UGT8 UHMK1 ULK2 UPP1 UQCC6 UQCRH USP24 USP32 USP54 UXS1 VAMP3 VAMP4 VAMP5 VASH1 VCF1 VCL VEGFB VGLL4 VLDLR VMP1 VPS13C VPS37A VPS41 VPS9D1 VWA1 WBP1L WDR13 WDR25 WDR45B WEE1 WIPF1 WIPI1 WSB1 WSB2 WWC2 WWC3 WWP1 WWP2 WWTR1 YAP1 YBX1 YIPF6 YWHAE ZBED3 ZBTB16 ZBTB38 ZC3HAV1 ZCCHC24 ZDHHC2 ZDHHC20 ZDHHC3 ZDHHC7 ZDHHC9 ZEB2 ZER1 ZFP36 ZFYVE26 ZMAT3 ZNF282 ZNF503 ZNF516 ZNF655 ZNF664 ZNF827
